Source: Rummagene, which extracts columns of genes from supplementary tables. Genes are given as human symbols even where the study used another organism, and not in the table's order.

Genes (8): MYC UBE3B MSX1 POU5F1 GAPDH CLCN7 SOX1 GATA4
Column: 13287_2019_Article_1369.nxml--Target
Caption: Of all the 432**7**  Differentially Khib-modified protein summary (only top 10 proteins were listed)THBS1FERMT3AZGP1RANSH3BGRLSTMN1EIF5GTF2ICOPG1CCT2

Genes (10): FERMT3 RAN STMN1 THBS1 GTF2I CCT2 EIF5 COPG1 AZGP1 SH3BGRL
Column: 13287_2019_Article_1369.nxml--Gene_name
Caption: Of all the 432**7**  Differentially Khib-modified protein summary (only top 10 proteins were listed)THBS1FERMT3AZGP1RANSH3BGRLSTMN1EIF5GTF2ICOPG1CCT2

Genes (7): ICAM1 POU5F1 SOX2 CD14 CD44 LIN28A THY1
Column: 13287_2019_1369_MOESM9_ESM.xlsx-Table_S1-Unnamed_2
Caption: classified by gene ontology (GO) annotation (Fig. 5). In the quantifiable proteins, we found 635**9**  Table S1. Proteomic analysis revealed the similar expression of pluripotency markers in the ADO2-iPSCs and NC-iPSCs. Table S2 GO functional enrichment analysis of the DEPs of the ADO2-iPSCs. Table S3 KEGG functional enrichment analysis of the DEPs of the ADO2-iPSCs. Table S4 Protein domain functional enrichment analysis of the DEPs of the ADO2-iPSCs. Table S5 GO functional enrichment analysis of the differently Khib-modified proteins of the ADO2-iPSCs. Table S6 KEGG functional enrichment analysis of the differently Khib-modified proteins of the ADO2-iPSCs. Table S7 Protein domain functional enrichment analysis of the differently Khib-modified proteins of the ADO2-iPSCs. (XLSX 32 kb)

Paper: PMC6693165
